Paper: PMC12898166
Gene lists read by software from the paper's tables and supplementary files (Rummagene). Names were converted to human gene symbols, whatever the organism studied; row order is not kept.

Column: jcm-15-00958.nxml-Table_1-Gene
Genes (13): DDR2, PBRM1, MET, TP53, BRAF, ARID1B, HDAC9, DDR1, SMAD2, MLH1, FLT1, DNMT3A, ETV6
